Source: Rummagene, which extracts columns of genes from supplementary tables. Genes are given as human symbols even where the study used another organism, and not in the table's order.

Genes (14): SMC3 NLRP2 KCNJ6 SUPT6H POLR1E VPS11 UBE2N MED7 EXOSC4 DUS2 SRP14 RIMS1 PWP2 SMC5
Column: elife-13053-fig2-data1.xlsx-Sheet1-Unnamed_2
Caption: with a random selection of 24 GFP-tagged query proteins - using live cell imaging (**Figure 2—source data 1**)  Localization summary.These data provide a detailed list of the localization type for each GBP-GFP protein pair.DOI: http://dx.doi.org/10.7554/eLife.13053.008

Paper: PMC4841780
